Paper: PMC3685608
Source: Rummagene, which extracts columns of genes from supplementary tables. Genes are given as human symbols even where the study used another organism, and not in the table's order.

Column: 1743-422X-10-119.nxml--Control_donors
Caption: hsa-miR-16 - in a pilot series of plasma samples from 3 NPC patients and **2**  Clinico-pathological characteristics, viral DNA load and plasma concentration of miR-BART17 normalized with miR-cel-39 for samples from control donorsC1C2C3C4C5C6C7C8C9C10
Genes (8): C6, C7, C3, C2, C5, C12orf57, C4A, C9
